Paper: PMC7247548
Source: Rummagene, which extracts columns of genes from supplementary tables. Genes are given as human symbols even where the study used another organism, and not in the table's order.

Column: ijms-21-03284.nxml--Gene_Symbol
Caption: system were selected for RNA expression analysis using the nCounter gene expression analysis system (**Table 2**)  List of genes encoding various components of the GABAergic system selected for RNA expression analysis using the NanoString nCounter system. Housekeeping genes are indicated with an asteriskAARS*ABATACTB*ASB7*CCDC127*CNOT10*GABBR1GABBR2GABRA1GABRA2GABRA3GABRA4GABRA5GABRA6GABRB1GABRB2GABRB3GABRDGABREGABRG1GABRG2GABRG3GABRPGABRQGAD1_1GAD1_2GAD2GAPDH*SLC32A1SLC6A1SLC6A11SLC6A12SLC6A13
Genes (25): ABAT GABBR1 GABBR2 GABRA1 GABRA2 GABRA3 GABRA4 GABRA5 GABRA6 GABRB1 GABRB2 GABRB3 GABRD GABRE GABRG1 GABRG2 GABRG3 GABRP GABRQ GAD2 SLC32A1 SLC6A1 SLC6A11 SLC6A12 SLC6A13
